Paper: PMC5669857 (part 1 of 2)
Source: Rummagene, which extracts columns of genes from supplementary tables. Genes are given as human symbols even where the study used another organism, and not in the table's order.

Column: oncotarget-08-81892-s002.xlsx-Sheet1-Unnamed_0
Caption: in NOKs+HPV16 compared to NOKs. A full list of these genes is given in **Supplementary Table S1**
Genes (2233): A2ML1, AAK1, AAMDC, AARS1, AARS2, AASS, ABCA1, ABCA2, ABCA7, ABCC3, ABCD1, ABCF2, ABCG1, ABHD14B, ABHD15, ABHD2, ABHD4, ABI1, ABL2, ABTB2, ACADS, ACAT2, ACBD3, ACOT7, ACOX3, ACP6, ACSF3, ACTR2, ACVR1, ADAM10, ADAM8, ADAMTS1, ADAMTS13, ADAMTS15, ADAMTS6, ADAP1, ADAT1, ADCK5, ADD3, ADGRF4, ADGRG6, ADISSP, ADM2, ADRA1D, ADRB2, AGO1, AHRR, AIMP2, AKAP13, AKAP9, AKT3, ALCAM, ALDH2, ALDH7A1, ALOX12B, ALOX15B, ALS2CL, AMDHD2, AMIGO2, AMMECR1L, AMN1, AMOT, AMPD3, AMY2B, ANAPC2, ANK2, ANK3, ANKDD1A, ANKMY2, ANKRD12, ANKRD16, ANKRD28, ANKRD29, ANKRD33B, ANKRD50, ANKRD6, ANLN, ANO1, ANO6, ANO9, ANP32B, ANP32E, ANPEP, ANTKMT, ANXA2, ANXA5, ANXA6, AOC2, AOC3, AOX1, AP2B1, AP3B1, AP5Z1, APAF1, APBA3, APBB2, APCDD1, APOBEC3B, APOL1, APOL2, APOLD1, AQP3, ARAP2, AREG, ARF6, ARFGAP3, ARFGEF1, ARFRP1, ARHGAP11A, ARHGAP12, ARHGAP17, ARHGAP19, ARHGAP24, ARHGAP27, ARHGAP33, ARHGDIB, ARHGEF12, ARHGEF2, ARHGEF3, ARHGEF4, ARID4A, ARID5A, ARID5B, ARL10, ARL14EPL, ARL15, ARL5B, ARL6IP1, ARMC9, ARMCX1, ARMCX3, ARMCX6, ARNT, ARRDC1, ARRDC4, ARSB, ARSD, ARSI, ARSK, ARVCF, ASAP3, ASB13, ASPM, ASS1, ATAD2, ATAD2B, ATF1, ATF2, ATF7, ATG16L2, ATL2, ATL3, ATP10D, ATP1B1, ATP2B1, ATP6V1A, ATP8B2, ATP8B3, ATRX, ATXN1, ATXN10, ATXN7, AURKA, AURKB, AXL, AZIN1, B3GALT6, B3GAT3, B3GNT3, B4GALNT4, B4GALT1, BACH1, BACH2, BAG2, BAIAP2L2, BAIAP3, BARD1, BAZ2B, BBC3, BBLN, BBOX1, BBS12, BBX, BCAR1, BCAT1, BCHE, BCL10, BCL2, BCLAF1, BCLAF1P2, BEX2, BEX4, BHLHE41, BICC1, BICDL2, BID, BIRC5, BLMH, BLTP3B, BMAL1, BMERB1, BMPR2, BOC, BOLA1, BOP1, BORA, BRD10, BRD8, BRWD3, BST2, BTG1, BUB1, BUB1B, BUB3, C12orf43, C1RL, C1orf122, C1orf159, C2CD5, C3, C3orf52, C4orf46, C7orf57, C8orf82, C8orf88, CACNG4, CACUL1, CALCOCO1, CALD1, CALHM2, CALM1, CALM2, CALM3, CALU, CAND1, CAPN15, CAPN3, CAPS, CASP4, CASP8, CAV1, CAVIN2, CBARP, CBL, CBLC, CBS, CBX1, CBX3, CBX5, CC2D1B, CCAR1, CCBE1, CCDC152, CCDC186, CCDC34, CCDC57, CCDC6, CCDC71, CCDC71L, CCDC78, CCDC80, CCDC85B, CCDC86, CCDC88A, CCDC9B, CCL5, CCN1, CCN2, CCNA2, CCNB1, CCNB2, CCNF, CCNG2, CCNL2, CCP110, CCSAP, CCSER2, CD109, CD14, CD1D, CD2AP, CDC16, CDC20, CDC25C, CDC42, CDCA2, CDCA3, CDCA5, CDCA8, CDH1, CDH11, CDH4, CDHR1, CDIPT, CDK1, CDK10, CDK14, CDK15, CDK19, CDK2, CDK5R1, CDK6, CDKL5, CDKN1C, CDKN2C, CDKN2D, CDKN3, CDPF1, CDV3, CDYL2, CEBPA, CELF1, CEMIP2, CENPA, CENPB, CENPE, CENPF, CENPI, CENPK, CENPL, CENPN, CENPO, CENPV, CENPW, CEP126, CEP128, CEP135, CEP170, CEP55, CEP70, CEP97, CERS3, CERS4, CERS6, CERT1, CES2, CFAP251, CFDP1, CFL2, CGB7, CGGBP1, CGN, CGREF1, CHAMP1, CHEK1, CHFR, CHMP3, CHMP6, CHPF2, CHST11, CHST2, CHSY3, CIAO3, CIART, CILK1, CIMAP1B, CIP2A, CISD3, CIT, CKAP2, CKAP2L, CKAP5, CKS1B, CKS2, CLASP1, CLBA1, CLCN5, CLCN6, CLCN7, CLDN1, CLDN15, CLDN23, CLDN7, CLDN9, CLEC11A, CLIC3, CLIP2, CLMB, CLOCK, CLSPN, CLTC, CMBL, CMKLR2, CMPK2, CNN3, CNOT6L, CNPY2, CNTLN, CNTN1, CNTNAP2, CNTRL, COA4, COBLL1, COL12A1, COL1A1, COL22A1, COL4A1, COL8A1, COL9A2, COMTD1, COQ2, CORO1B, CORO6, COXFA4L2, CPNE7, CPPED1, CPS1, CPSF4, CPT2, CPVL, CRAT, CREB3L2, CREG1, CREG2, CRELD1, CRIM1, CRIP2, CRISPLD2, CRTC1, CRYBG1, CSDE1, CSF3, CSPG4, CSRP2, CST3, CSTA, CTH, CTSC, CTSV, CTTNBP2NL, CTU1, CTU2, CUL4B, CUL5, CUL9, CWC27, CWF19L2, CXADR, CXXC5, CYB5A, CYBC1, CYGB, CYLD, CYP1A1, CYP27B1, CYP2J2, CYP2U1, CYP4V2, CYREN, CYRIA, CYSTM1, CYTH1, DAAM1, DAPK1, DBF4, DBP, DCBLD1, DCUN1D3, DCXR, DDAH1, DDIT3, DDIT4, DDRGK1, DDX28, DDX3X, DDX46, DDX51, DDX6, DDX60, DDX60L, DEK, DENND2B, DENND2C, DENND2D, DEPDC1, DEPDC1B, DEPDC7, DEPP1, DERL3, DGCR8, DGKQ, DHFR, DHODH, DHRS7B, DHX37, DHX58, DIAPH1, DIAPH3, DIP2B, DIP2C, DISP3, DKK1, DLG4, DLGAP5, DLX5, DNAAF3, DNAH1, DNAJA4, DNAJB1, DNAJB4, DNAJC13, DNHD1, DNM1L, DNMBP, DOCK1, DOCK10, DOCK4, DOK7, DOLK, DOP1A, DPH2, DPH7, DPP7, DPYD, DPYSL2, DPYSL3, DPYSL4, DR1, DRD2, DSC2, DSC3, DSE, DSG1, DSG2, DSN1, DSP, DTD1, DTX3L, DUS1L, DUSP10, DUSP11, DUSP2, DYNC1LI2, E2F2, E2F7, E2F8, ECHDC3, ECI1, ECI2, ECM2, ECT2, EDN1, EDN2, EEA1, EEF2KMT, EEIG2, EFEMP1, EFHC1, EFNA5, EFNB2, EFS, EGFL7, EGLN3, EHF, EIF4B, EIF4EBP1, EIF4EBP3, EIF4G2, EIF5B, ELAVL2, ELF1, ELK3, ELMO3, ELOVL4, ELOVL5, EME2, EMP1, EMP2, EMP3, EMSY, ENC1, ENDOV, ENGASE, ENSA, ENTPD2, ENTPD6, ENTR1, EPB41L2, EPHB3, EPN3, EPPK1, EPS8L2, EQTN, ERBIN, ERCC6L, ERG28, ERVMER34-1, ESPL1, ESPN, ESRP1, ESRRA, ETS1, ETV3, ETV4, EXD3, EXO1, EXOC6B, EXOSC4, EXOSC5, EXPH5, EZH2, F11R, F2RL1, FAABTP, FAAH, FAAP100, FADD, FADS1, FADS2, FADS3, FAM114A1, FAM171A1, FAM171B, FAM174C, FAM20C, FAM241B, FAM3A, FAM86B1, FANCF, FANCI, FARSA, FASTKD5, FAT4, FAXC, FBLN1, FBN1, FBXL17, FBXL6, FBXO11, FBXO25, FBXO3, FBXO32, FBXO8, FBXW5, FCHO1, FCHSD1, FDFT1, FDPS, FEM1B, FEM1C, FER, FERRY3, FGD4, FGD6, FGF2, FGFR2, FGFRL1, FH, FHIP1A, FHIP2B, FICD, FIGN, FILIP1L, FIRRM, FKBP5, FLAD1, FLRT2, FLYWCH1, FMR1, FN1, FNBP1L, FNDC1, FNDC3B, FNIP1, FNIP2, FOLR3, FOS, FOXJ2, FOXM1, FOXN1, FOXN2, FOXN3, FOXO1, FOXO3, FOXP1, FRAS1, FRMD4B, FRMD5, FRMD6, FRMD8, FRRS1, FRYL, FST, FSTL1, FTH1, FTL, FUT3, FUT4, FXR1, FXYD3, FZD10, FZD7, G2E3, GAA, GAB1, GABRE, GADD45A, GAK, GALE, GALK1, GALNT10, GAS2L3, GAS6, GATA3, GATA6, GATD3, GBP1, GCA, GCH1, GCLC, GDF15, GEM, GFOD1, GHDC, GJA5, GJC1, GLCE, GLI3, GLRX, GLUL, GMPR, GNA13, GNAI1, GNAL, GNB4, GNG12, GOLGA2, GOLGA4, GPATCH11, GPBP1L1, GPC3, GPC4, GPC6, GPCPD1, GPD2, GPR176, GPR87, GPRC5A, GPSM2, GPT2, GPX1, GRAMD2B, GREB1, GREM1, GREP1, GRIN2D, GSDMA, GSDMB, GSR, GSTA4, GSTCD, GSTM3, GTPBP2, GTPBP6, GTSE1, GUCY1B1, H1-2, H2AC20, H2AC25, H2AC6, H2AJ, H2AZ2, H2BC12, H2BC12L, H2BC15, H2BC18, H2BC5, H2BC8, H3C14, H3C15, H3C6, H4C14, H4C15, HACD2, HACD4, HADHA, HAGHL, HAS3, HBEGF, HCAR2, HCFC2, HCLS1, HDDC3, HDX, HEATR3, HECA, HEG1, HELZ, HELZ2, HEMK1, HEPH, HERC3, HERC4, HERC5, HERC6, HEXD, HGH1, HIPK2, HIRIP3, HIVEP2, HJURP, HLA-A, HLA-B, HLA-C, HLA-F, HLF, HM13, HMBS, HMCES, HMGB1, HMGB2, HMGB3, HMGCR, HMGCS1, HMGN5, HMGXB4, HMMR, HNRNPA1, HNRNPA1L2, HNRNPA1L3, HNRNPA2B1, HNRNPA3, HNRNPD, HNRNPDL, HNRNPH2, HNRNPH3, HNRNPL, HNRNPR, HNRNPUL2, HOOK3, HOXD9, HPGD, HPS1, HPS6, HR, HS3ST1, HSD11B1, HSD17B1, HSD17B11, HSD17B2, HSF4, HSP90AB1, HSPA2, HSPA9, HSPB1, HTATSF1, HTR1D, HYCC2, HYLS1, IDS, IDUA, IER5L, IFFO2, IFI27, IFI35, IFI44, IFI44L, IFI6, IFIH1, IFIT1, IFIT1B, IFIT2, IFIT3, IFIT5, IFITM1, IFITM2, IFITM3, IFNK, IFT27, IFT70A, IFT70B, IFT81, IGF1R, IGFBP3, IGFBP6, IGFBP7, IGFL3, IKZF2, IKZF3, IL15RA, IL18, IL1RN, IL20, IL31RA, IL32, IL33, IL36R, IL4R, IL6R, IL6ST, INA, INCENP, ING3, INHBA, INPP4B, INPP5D, INPP5F, INTS5, IPMK, IQCE, IQGAP1, IQGAP3, IRF5, IRF6, IRF7, IRF9, IRS1, IRS2, ISG15, ISYNA1, ITGA3, ITGA6, ITGAV, ITGB1, ITGB6, ITPA, ITPR2, ITPRID2, ITPRIPL2, ITSN1, IVD, IZUMO1, IZUMO4, JADE1, JAK2, JHY, JMJD1C, JMJD4, JOSD2, KANK1, KAT14, KAT2A, KATNAL1, KBTBD2, KCMF1, KCNG1, KCNJ15, KCNMA1, KCNN4, KCNS3, KCTD15, KCTD3, KCTD9, KHDRBS1, KIAA0513, KIAA1328, KIF11, KIF13A, KIF14, KIF15, KIF17, KIF18A, KIF18B, KIF1B, KIF20A, KIF20B, KIF21A, KIF21B, KIF22, KIF23, KIF26B, KIF2C, KIF4A, KIF4B, KIFAP3, KIFC1, KIFC2, KITLG, KIZ, KLC3, KLF11, KLF12, KLF3, KLF5, KLF6, KLF9, KLHDC10, KLHDC4, KLHL13, KLHL24, KLHL35, KLHL4, KLHL5, KLK5, KMT2A, KMT2C, KMT2E, KNL1, KNSTRN, KPNA2, KPNA4, KPNB1, KREMEN1, KREMEN2, KRT15, KRT24, KRT80, KRT81, KRT83, KRT85, KRT86, KRTAP2-3, KRTCAP3, KRTDAP, KYNU, L3MBTL1, L3MBTL2, LAMB2, LANCL1, LANCL3, LAPTM5, LATS1, LATS2, LCMT2, LCOR, LCORL, LCP1, LDLRAD3, LEMD1, LEPR, LGALS3BP, LGALSL, LGR4, LHFPL2, LHFPL6, LHX1, LHX6, LIF, LIMA1, LIMCH1, LIMS1, LIN54, LIX1L, LLGL2, LMCD1, LMNB1, LMNB2, LMO7, LNPEP, LOC102724428, LOC102724560, LONP1, LONRF1, LOX, LOXL1, LPAR3, LPCAT2, LPIN3, LPP, LRATD1, LRIG3, LRP3, LRPAP1, LRRC14, LRRC8A, LRRFIP1, LRRFIP2, LRWD1, LSM14A, LTB4R, LTBP1, LUC7L2, LURAP1L, LUZP1, LVRN, LY6E, LYN, LYPD3, LYPD6B, LZTS3, MACROD1, MAD2L1, MAD2L1BP, MAGED1, MAGI3, MALL, MAML2, MAN1A1, MAN2A1, MANBA, MAP1B, MAP1LC3A, MAP2, MAP3K2, MAP3K20, MAP3K21, MAP3K4, MAP3K7CL, MAP4K3, MAPK10, MAPK11, MAPK12, MAPK15, MAPK6, MARCHF4, MARS2, MASTL, MAT2A, MB21D2, MBD5, MBIP, MBNL1, MBNL3, MBP, MC1R, MCC, MCRIP1, MCRIP2, MCTP1, MDFI, MDFIC, MDK, MED13, MED13L, MED14, MED22, MED23, MEF2D, MEGF9, MEIOB, MEIS1, MEIS3, MELK, MELTF, MEST, METAP1, METRN, METTL25B, METTL26, MEX3C, MFAP2, MFAP5, MFSD12, MGA, MGMT, MIB1, MIB2, MICOS13, MID1, MID1IP1, MIER1, MIF4GD, MINPP1, MIS18A, MKI67, MKKS, MKNK2, MLLT10, MLLT3, MLPH, MLXIPL, MLYCD, MME, MMP15, MMP17, MMP2, MMP25, MMP9, MMS22L, MNMIP1, MNS1, MOB3B, MOCOS, MON1A, MORF4L2, MOXD1, MPHOSPH10, MPHOSPH6, MPHOSPH9, MPI, MPP7, MPST, MPZL3, MRM1, MROH1, MRPL12, MRPL41, MRPL57, MRPS12, MRPS18A, MRPS26, MRPS27, MRTO4, MSH4, MSL1, MSN, MST1, MST1R, MT1E, MTCL2, MTMR2, MTPN, MTSS1, MTUS1, MUS81, MVD, MX1, MX2, MXD3, MYADM, MYBBP1A, MYBL1, MYBL2, MYEOV, MYLIP, MYLK, MYO15B, MYO5A, MYO9A, MZF1, N4BP2L1, NABP1, NADK, NADSYN1, NALF2, NASP, NAT9, NATD1, NAV2, NAV3, NCAPD2, NCAPG, NCAPG2, NCAPH, NCEH1, NCF2, NCOA2, NCOA3, NCOA7, NDC80, NDE1, NDRG3, NDUFAF5, NEBL, NECAB1, NECAB3, NECTIN4, NEDD1, NEDD4L, NEDD9, NEIL3, NEK2, NETO2, NEURL1, NEURL1B, NEXN, NFAT5, NFATC4, NFIB, NFKBIZ, NGEF, NHS, NICOL1, NID1, NIPAL3, NIPBL, NKD1, NKTR, NLRC5, NLRP2, NLRX1, NME3, NME7, NMT2, NMU, NNMT, NNT, NOL6, NOP2, NOP56, NOTCH3, NOXA1, NPDC1, NPNT, NPTN, NQO1, NR1D2, NR2C2AP, NR2F2, NR2F6, NR3C1, NR4A2, NRAS, NRBP2, NRCAM, NRG1, NRIP3, NRK, NRP1, NRP2, NSD2, NSD3, NSMCE3, NT5DC3, NT5M, NTHL1, NTM, NTN4, NTNG1, NUCKS1, NUDT11, NUDT22, NUDT6, NUF2, NUPR1, NUSAP1, NUTM2A, NUTM2B, NUTM2D, NUTM2E, NXT1, NXT2, OAF, OAS1, OAS2, OAS3, OASL, OAZ2, OBSL1, OCLN, OGFR, OGT, OPHN1, OPLAH, OPN3, OPRL1, ORAI3, ORC1, OSBPL9, OTUD1, OTUD4, OVOL1, OXCT1, OXLD1, OXSR1, P2RX4, P2RY1, P3H2, PABPC1L, PACS2, PADI1, PADI2, PAFAH2, PAK2, PAK4, PALLD, PALS1, PAN3, PANX2, PAOX, PAPOLG, PAPSS2, PAQR4, PAQR6, PAQR8, PARP10, PARP12, PARP14, PARP9, PBK, PBRM1, PBX1, PBX4, PCDHGA11, PCED1A, PCK2, PCLO, PDCD4, PDCD6, PDE2A, PDE4D, PDE7A, PDGFB, PDGFC, PDLIM3, PDLIM4, PDPN, PEG10, PELI3, PER1, PER2, PET117, PEX10, PEX11G, PEX16, PEX5L, PEX6, PFAS, PGAP6, PGBD4, PGF, PGGHG, PGLS, PGM2L1, PGRMC2, PHACTR2, PHACTR4, PHF21A, PHF3, PHIP, PHLDA1, PHLDA2, PHLDB1, PHLDB2, PHYKPL, PI3, PIDD1, PIF1, PIGH, PIGN, PIGQ, PIK3C2B, PIK3CA, PIM1, PIMREG, PINX1, PIP5K1A, PITPNM1, PJA2, PKN1, PKN3, PKP4, PLAC1, PLAGL1, PLAT, PLD1, PLD5, PLD6, PLEKHA1, PLEKHA2, PLEKHA3, PLEKHA4, PLEKHA5, PLEKHF1, PLEKHH1, PLIN4, PLK1, PLK2, PLK4, PLPP2, PLPP5, PLSCR1, PMAIP1, PODXL2, POF1B, POGLUT3, POLD4, POLL, POLR3GL, POLR3H, POLRMT, POU2F1, POU2F2, PPFIBP2, PPIF, PPIL2, PPM1B, PPM1E, PPM1F, PPP1CC, PPP1R12A, PPP1R14C, PPP1R16A, PPP1R1C, PPP2R3A, PPP2R5D, PPP3R1, PPP4R3B, PPTC7, PRC1, PRDM1, PRDM10, PRDM15, PRICKLE2, PRIM2, PRKAA2, PRKACB, PRKAR1A, PRKCI, PRKCQ, PRKCZ, PRKD3, PRKG1, PRMT6, PRMT8, PRNP, PRPF38B, PRR11, PRR5, PRR5L, PRR7, PRRC1, PRRG4, PRSS12, PRSS22, PRSS23, PRTFDC1, PRXL2B, PSEN2, PSKH1, PSMB10, PSMB8, PSMB9, PSMD1, PSMD2, PSME4, PSMG4, PSRC1, PTAFR, PTBP3, PTDSS2, PTGES, PTGES2, PTGS2, PTK6, PTMS, PTPN13, PTPN14, PTPRG, PTPRH, PTPRK, PTPRZ1, PTTG1, PTTG2, PUM2, PUS1, PUS10, PUS7, PVR, PXK, PYCR1, PYCR3, PYGB, QRFPR, QSER1, QTMAN, QTRT1, R3HDM1, RAB13, RAB14, RAB22A, RAB25, RAB2B, RAB3B, RAB5A, RAB5B, RAB7B, RABGAP1, RABGAP1L, RACGAP1, RAD21, RAD23B, RAD51, RAD54L, RADX, RAET1G, RALA, RALGAPA2, RALGPS2, RANBP2, RAP1GDS1, RAP2B, RAPGEF2, RAPGEF3, RAPH1, RASAL2, RASSF8, RASSF9, RBBP7, RBCK1, RBFOX2, RBM12, RBM14, RBM15, RBM18, RBM25, RBM44, RBMS1, RBMS2, RBMS3, RC3H1, RCOR1, RDX, REC8, REL, RELL2, REPS2, REST, REV3L, REXO4, RFFL, RFLNB, RFX3, RGMA, RGS19, RHBDD3, RHBDF2, RHBDL1, RHOT2, RIGI, RIMKLB, RING1, RIPK2, RITA1, RMI2, RND3, RNF103, RNF115, RNF123, RNF144B, RNF152, RNF166, RNF169, RNF187, RNF19B, RNF38, ROCK1, ROCK2, ROS1, RPL12, RPP25, RPP25L, RPS6KA2, RPUSD1, RPUSD2, RRAGC, RRAGD, RRM1, RRM2, RRP12, RRP9, RSAD2, RSF1, RSPRY1, RSRC2, RTKN2, RTN4RL1, RUMY1, RUMY2, RUMY3, RUMY4, RUNDC3A, RWDD2A, RYBP, S100A2, S100A6, S100A8, S100A9, S100PBP, S1PR1, SAA1, SAA2, SACK1B, SACK1D, SACK1E, SAE1, SAMD10, SAMD4A, SAMD5, SAMD9, SAMD9L, SAMHD1, SAMTOR, SAP30, SAT1, SAV1, SBSN, SCART1, SCLT1, SDCBP2, SDF2L1, SDHAF1, SDK2, SDR42E1, SDSL, SEC14L1, SEC23B, SEC24D, SEC31B, SECISBP2, SECISBP2L, SECTM1, SEL1L3, SELENOI, SELENOM, SEMA3A, SEMA3B, SEMA3C, SEMA5A, SEMA6C, SENP3, SENP7, SEPHS2, SEPTIN11, SEPTIN2, SEPTIN7, SERINC2, SERINC3, SERPINB13, SERPINB3, SERPINB4, SERPINB5, SERPINB7, SERPINE1, SERPINE2, SERPING1, SERTAD2, SERTAD4, SESN2, SESN3, SESTD1, SET, SETBP1, SETD5, SF3B1, SFXN4, SGK1, SGMS1, SGMS2, SGO1, SGO2, SGSH, SH2B2, SH2D3C, SH2D5, SH3D19, SH3RF1, SH3TC2, SHANK3, SHARPIN, SHC1, SHCBP1, SHFL, SHMT2, SHOC2, SIAH2, SIGIRR, SIK2, SIN3A, SIPA1L2, SIRPB2, SIRT6, SIX1, SKA1, SKA2, SKA3, SKAP2, SKP2, SLAIN2, SLC12A2, SLC12A6, SLC12A9, SLC13A3, SLC15A3, SLC16A12, SLC16A13, SLC16A3, SLC16A5, SLC16A9, SLC19A1, SLC20A1, SLC25A29, SLC25A34, SLC25A4, SLC26A11, SLC29A2, SLC29A4, SLC2A9, SLC30A4, SLC33A2, SLC35B3, SLC35D1, SLC35E4, SLC35F6, SLC36A4, SLC37A1, SLC37A2, SLC38A10, SLC38A7, SLC39A3, SLC3A2, SLC43A2, SLC43A3, SLC44A5, SLC48A1, SLC4A11, SLC4A2, SLC52A2, SLC52A3, SLC5A6, SLC66A1, SLC67A1, SLC6A20, SLC75A1, SLC7A8, SLC8A1, SLC9A6, SLC9A8, SLC9A9, SLCO4A1, SLFN13, SLPI, SLX9, SMAD3, SMC2, SMC3, SMC4, SMIM10L2A, SMIM26, SMO, SMS, SMUG1, SNAI2, SNAPC4, SNCA, SNRNP48, SNX16, SNX30, SNX7, SOAT1, SOCS1, SOCS5, SORL1, SOS1, SOX4, SOX6, SOX9, SP1, SP110, SP140L, SPAG5, SPARC, SPART, SPATA18, SPATA20, SPATA2L, SPATS2, SPC24, SPDL1, SPECC1, SPEN, SPHK2, SPIN1, SPOP, SPOPL, SPRR1A, SPRR1B, SPTBN1, SPTBN2, SQLE, SQSTM1, SREBF1, SRGAP2B, SRGAP2C, SRI, SRPK2, SRPX, SRSF4, SSH3, ST6GALNAC5, STAC, STAG1, STAG3, STAMBPL1, STARD13, STAT1, STAT4, STAU2, STC2, STEAP4, STIL, STK10, STK17B, STK3, STK38, STMN1, STOM, STON1, STON2, STRC, STRN, STYX, SUCO, SULF1, SULT1B1, SULT1E1, SUN2, SUN3, SURF2, SURF6, SUSD6, SVIP, SWAP70, SYNE4, SYNGR3, SYNJ1, SYT1, SYTL1, TAB2, TACC1, TACC3, TAF10, TAF1C, TAF9B, TANC1, TARDBP, TBC1D1, TBC1D19, TBC1D20, TBC1D23, TBC1D8B, TBL3, TCAF1, TCEAL1, TCEAL4, TCEAL9, TCF12, TCF4, TCF7L1, TCP11L1, TDRD7, TDRP, TEAD1, TECPR1, TEF, TENM3, TENT5B, TERT, TESK2, TET2, TET3, TEX261, TEX264, TFCP2L1, TGFB2, TGFBI, THAP7, THBS1, THBS2, THBS3, THEM6, TIAM2, TICRR, TIGAR, TIGD5, TIPARP, TIPE1, TJP1, TLCD1, TLK1, TLL1, TLN2, TLR2, TM4SF1, TM7SF2, TMC4, TMCC2, TMCC3, TMED1, TMEM120B, TMEM125, TMEM131L, TMEM132A, TMEM134, TMEM14A, TMEM150A, TMEM175, TMEM177, TMEM184A, TMEM200A, TMEM223, TMEM229B, TMEM250, TMEM255B, TMEM259, TMEM263, TMEM38A, TMEM45A, TMEM59L, TMEM65, TMEM87A, TMOD2, TMOD3, TMPRSS15, TMT1A, TNFAIP8, TNFRSF10B, TNFRSF10C, TNFRSF10D, TNFRSF12A, TNFRSF14, TNFRSF21, TNIK, TNKS2, TNRC6C, TNXB, TOB1, TOP2A, TOPBP1, TP73, TPD52, TPX2, TRA2A, TRA2B, TRABD, TRAF1, TRAF6, TRAM2, TRAPPC12, TREM1, TRERF1, TRIB2, TRIB3, TRIM14, TRIM21, TRIM22, TRIM25, TRIM5, TRIM59, TRIM68, TRIML2, TRIO, TRIP13, TRMT1, TRMT6, TRMT61A, TRNP1, TROAP, TRPS1, TSC22D2, TSC22D3, TSEN2, TSHZ2, TSNARE1, TSPAN1, TSPAN5, TSPYL2, TSR2, TST, TSTD1, TTBK2, TTC9, TTK, TTLL11, TTLL3, TTLL5, TUBA1A, TUBA1B, TUBA1C, TUBB, TUBGCP6, TULP3, TUT1, TUT7, TWIST2, TWSG1, TXNIP, TYMP, TYMS, TYSND1, UBA7, UBAP1L, UBE2C, UBE2G2, UBE2L6, UBE2Q2, UBE2S, UBE4B, UBR3, UBR5, UBXN7, UFSP1, UGCG, UGT8, UHRF1, ULK3, UNC13D, UNC5B, UNC93B1, UPF3A, UPF3B, UPP1, UQCC3, UQCC5, USP1, USP12, USP13, USP18, USP20, USP24, USP34, USP47, USP53, UTRN, UVRAG, VANGL2, VAV3, VCAN, VEGFA, VEGFC, VGLL3, VIM, VOPP1, VPS18, VSIR, VSNL1, VSTM2L, VWA5A, VWA8, VWDE, WASF1, WASF2, WASHC1, WBP11, WDHD1, WDR25, WDR45, WDR48, WDR62, WDR74, WDR76, WDR91, WEE1, WFS1, WNK3, WNK4, WNT9A, XAF1, XDH, XG, XPO1, XRCC6, XRN1, XYLT1, YAE1, YAP1, YBX2, YDJC, YES1, YIPF5, YTHDC1, YWHAB, YWHAE, YWHAH, YWHAZ, ZBED6, ZBED8, ZBTB16, ZBTB20, ZBTB38, ZBTB41, ZBTB47, ZC3H11A, ZC3HAV1, ZC4H2, ZCCHC3, ZDHHC17, ZDHHC23, ZDHHC24, ZDHHC4, ZFHX3, ZFHX4, ZFP2, ZFP36L1, ZFP36L2, ZFP37, ZFP82, ZFP91, ZFP92, ZFYVE27, ZKSCAN7, ZMIZ1, ZNF133, ZNF146, ZNF160, ZNF195, ZNF217, ZNF239, ZNF254, ZNF26, ZNF287, ZNF311, ZNF320, ZNF331, ZNF337, ZNF367, ZNF385C, ZNF395, ZNF419, ZNF433, ZNF443, ZNF449, ZNF471, ZNF48, ZNF493, ZNF512B, ZNF517, ZNF524, ZNF528, ZNF554, ZNF558, ZNF563, ZNF593, ZNF598, ZNF608, ZNF618, ZNF626, ZNF629, ZNF665, ZNF667, ZNF675, ZNF688, ZNF699, ZNF736, ZNF737, ZNF750, ZNF75A, ZNF780B, ZNF786, ZNF79, ZNF837, ZNF839, ZNF85, ZNF862, ZNHIT2, ZRANB1, ZSCAN18, ZSCAN2, ZSCAN31, ZSCAN4, ZSWIM6, ZXDB, ZYG11A
